Paper: PMC4591092
Source: Rummagene, which extracts columns of genes from supplementary tables. Genes are given as human symbols even where the study used another organism, and not in the table's order.

Column: v1.xml-Table_1-Enzyme
Genes (28): CARM1, CREBBP, EP300, EZH2, HDAC1, HDAC2, HDAC3, HDAC4, HDAC5, HDAC6, HDAC7, HDAC8, KAT2B, KAT6A, KAT6B, KDM1A, KDM4B, KDM6A, KDM6B, KMT2A, NSD1, NSD2, RIOX1, SETD7, SETDB1, SIRT1, SIRT6, WDR5
